Paper: PMC11484144
Gene lists read by software from the paper's tables and supplementary files (Rummagene). Names were converted to human gene symbols, whatever the organism studied; row order is not kept.

Column: 12964_2024_1885_MOESM1_ESM.docx-1-Gene_Human
Genes (11): CCL17 DRD4 DRD1 DRD5 DRD3 DRD2 IL24 CXCL1 GAPDH PTGS2 BMP6

Column: 12964_2024_1885_MOESM1_ESM.docx-5-Target_molecule
Genes (5): DRD1 CD19 CD27 DRD5 CD38
